Paper: PMC10360339
Gene lists read by software from the paper's tables and supplementary files (Rummagene). Names were converted to human gene symbols, whatever the organism studied; row order is not kept.

Column: 40364_2023_497_MOESM1_ESM.docx-0-Gene_symbol
Caption: labeling and liquid chromatography/mass spectrometry (TMT-LC-MS/MS) on three-paired plasma samples (NSCLC vs. HC, Fig. **1**)  Additional file 1: Supplementary Figure 1. GO Enrichment pathway associated with cellular component, and biological process. Supplementary Figure 2. The differentially expression of 10 plasma protein candidates among three groups. Supplementary Figure 3. The differentially expression of 14 serum amino acids among three groups. Supplementary Figure 4. The differentially expression of 15 bile acids among three groups. Supplementary Figure 5. The differentially expression of six classic tumor markers among three groups. Supplementary Figure 6. Proteins and amnio acids related to NSCLC stage. Supplementary Figure 7. Single index with AUC>0.7 for NSCLC screening. Supplementary Figure 8. Single index with AUC>0.7 in differentiating NSCLC and BPD. Supplementary Figure 9.The process and the result of binary logistic regression with backward elimination methods. Supplementary Table 1. Screened differentially expressed proteins and corresponding validation proteins. Supplementary Table 2. Performance of single predictor in NSCLC screening. Supplementary Table 3. Performance of single predictor in NSCLC diagnosis. Supplementary Table 4. Screening model by stepwise binary logistic regression analysis in training samples. Supplementary Table 5. Performance analysis of 3 models in screening NSCLC. Supplementary Table 6. Testing of 3 models in screening NSCLC. Supplementary Table 7. Diagnosis model by stepwise binary logistic regression analysis in training samples. Supplementary Table 8. Performance analysis of 3 models in differentiating NSCLC and BPD. Supplementary Table 9. Testing of 3 models in differentiating NSCLC and BPD. Supplementary Table 10. The concentration units of these candidates
Genes (13): FGA, APOB, FN1, APOA1, C4B, C4A, C3, FGG, APOA2, FGB, APOC3, SERPING1, LPA

Column: 40364_2023_497_MOESM1_ESM.docx-0-Protein_name
Genes (8): FGB, C3, FGA, SERPING1, FN1, C4A, C4B, FGG
